Paper: PMC9905311
Gene lists read by software from the paper's tables and supplementary files (Rummagene). Names were converted to human gene symbols, whatever the organism studied; row order is not kept.

Column: nihms-1862527.nxml-TABLE_III-Unnamed_0
Genes (13): ADA, AK2, CD3D, DCLRE1C, IL7R, JAK3, LIG4, MAN2B2, NHEJ1, PNP, RAG1, RAG2, TTC7A
